Paper: PMC5786302 (part 1 of 3)
Source: Rummagene, which extracts columns of genes from supplementary tables. Genes are given as human symbols even where the study used another organism, and not in the table's order.

Column: pone.0191452.s014.xlsx-miR-96-5p-Ortholog_of_target_gene
Caption: TargetScanHuman (release 7.1). More than 1,000 genes were identified (complete datasets are included in **S7 Dataset**)  Complete set of predicted miR-183 family targeted genes using TargetScanHuman (release 7.1).(XLSX)  Click here for additional data file
Genes (1170): DOCK1, POU2F2, ASH1L, SALL4, ALDH6A1, TMEM170B, FAM222B, AGO4, ATPAF1, CNN3, OGDH, LIPG, ATG7, TP53INP1, CPLX3, OXSR1, TACC1, FREM1, DDHD1, HYCC2, GPATCH2, SLC10A3, TAPT1, PIK3R1, CELF1, CNNM2, PKN2, ZCCHC3, FOXP2, PCARE, SLCO3A1, VPS26B, SLC25A46, LAS1L, TBC1D4, KCNN3, BICD1, SNX22, RNF217, IKZF3, SOS1, NDST1, DCUN1D1, PTGR3, INIP, SIRAL2, ABCA1, VPS53, CYGB, RAB3C, IGSF6, ST6GALNAC3, TBR1, PHF20L1, OGT, RASSF8, ZBTB6, RABIF, CABLES1, TNS1, RTL6, SNX17, CPSF6, REEP1, YWHAG, PTPN4, CC2D2B, SLC8A1, ZBTB20, LMOD1, PHACTR4, SELENOI, GCNT4, ABAT, TPD52, STAM2, CACNA1G, ADAM19, FAM13A, KDELR1, UBE2G1, SPIN1, TGFBR1, SLAIN2, TPT1, CENPP, PRIMA1, ZIC2, SYNE2, METTL8, EEF1E1, OVOL1, CCNG2, RDH10, FAM81A, CLVS2, ASPNAT, PAX6, CREG2, GPM6B, BCR, KLF13, MTMR3, STK35, FGD4, THBS2, REV1, DDI2, SCYL3, DHCR24, ARID3A, CELF2, DDIT3, INTS6, PACS2, TBC1D22B, GRM5, HECW2, WNK2, ARRDC3, UBE2W, AHCYL1, AP5M1, ZEB1, PDGFRA, MTDH, NHLRC3, TPM1, APPL1, FAM117B, FOXN3, ZFAND4, SLC16A9, CYLD, PTPRN2, S1PR2, PDXDC1, CRKL, SLC35A1, CBARP, GXYLT1, CTNND1, MTCH2, VSIG10, SOCS7, ARID5B, FCMR, ATF7IP, NUDT3, SLC33A1, GK, DENR, ARCN1, CHMP1A, FOXQ1, ADGRL2, MIGA1, NPTX2, NIPA1, GPC3, BRINP2, ATXN1, SEC14L2, STAG1, CCDC88A, SLC25A51, GRIA1, PDE4D, TOX2, MAGI1, EIF5, FOXP1, WDR82, PAX5, HBEGF, ST7, BASP1, NDNF, PLXDC2, ERBB4, SLC35B4, PPP4R2, ANTXR2, MAST3, BRPF3, NLGN2, CCDC92, TARBP1, CBLN4, FZD3, STMND1, CACNA2D2, RGS17, SBDS, LIMS1, NUP62CL, PLCB4, GRB2, CLPTM1L, VCL, SCN2A, PRDM16, ARPC5L, KLHL38, MEF2D, DPY19L3, JAZF1, ONECUT3, KIAA0513, TNFAIP8, TM9SF4, CACNA2D1, CEP83, CDK1, CCND2, CRISPLD1, MORF4L1, PLPPR4, MAGI3, SNX30, GPM6A, FOXO4, KCNJ6, SS18, TMBIM6, STN1, DDAH1, SLC26A9, SLC61A1, ETNK2, BCL2L13, ELL2, SNX29, SLC25A42, TUT4, TRIM71, DENND6A, FAM110B, CNOT6L, EVI5, BHLHE22, RICTOR, CCND3, PCMTD1, CCNY, DOK4, NTN4, XIAP, TLN1, ADGRL1, CHMP2B, SLC35C1, DLEU7, PTPRG, DSG2, KDM5A, ELMO1, PDE7B, TTPAL, ADAM23, OSBPL2, AGO1, GNA13, MAB21L2, NF1, KCNJ13, GPR85, ZNF697, PLCE1, SAMD12, SLC2A8, ZIC3, TMEM198, RFTN1, FBXO33, C2orf69, RAB6B, LCOR, SLC7A8, ETV3, KIF26A, CTDSP1, S100PBP, ST3GAL3, PHYHIPL, C8orf44-SGK3, CEP170B, PAIP1, CMTM7, BRMS1L, NHS, ITPR2, ANKIB1, TUBD1, CHAMP1, WDR47, SLIT3, TP53INP2, SLC35E2B, IGSF3, PCMT1, PTP4A1, PMEPA1, MTURN, PAN2, DYNC1LI2, RAB23, NETO2, RAPGEF4, SLC30A7, ADAMTS18, TMEM115, FEM1B, SEZ6L, ZBTB40, BCAT2, TRIB3, WHAMM, ELAVL4, AEBP2, ATP2B4, RITA1, RGS2, RNF152, HDAC9, SDC2, IPO9, SHC4, ETF1, PRRX1, RAB10, FOSL2, PTCHD1, ASPN, ACVR2A, MAP4K4, GRK6, ANKRD52, GTPBP1, FEM1C, SEMA5A, EVI5L, USF3, PDZD8, FRS2, ZC3H6, B3GALT1, BRWD1, UMAD1, MCTP2, PIAS1, CADM1, LHX1, PTAR1, CHST1, AVIL, SERINC5, MLLT1, ASTN1, LDB1, MBNL2, PCDH11Y, MBNL1, PPP1R11, CBX5, KCNH5, PAK1, SCRT1, SNX16, GAN, NUFIP2, ADD3, MINDY3, F13A1, CREB1, SIN3B, NAV3, HOXA5, GABPB2, IGF2BP1, NAMPT, FAM168A, MAPK1IP1L, MACO1, SLC24A4, ACVR1, KCNK5, MOB1B, MAL2, PAN3, SIAH3, IRS1, GALNT2, LCP1, ARFGEF3, ACER2, CEP41, NOVA2, RAD51, PGGT1B, CLOCK, LMTK3, LRRC3, KCNK10, USP15, SLC7A14, SORT1, SCN1A, DRGX, FRMD4A, ELAVL2, NKAPL, FBXW11, RAP2B, MAP1B, ZHX2, PPP1R12C, MBLAC2, TEAD1, DMXL1, HHIP, MYO1D, SLC6A6, H6PD, CDH7, SETD7, EEA1, FBXO42, MTF1, TWIST1, MCMBP, FAM171A1, OTUD6B, PRR3, EP300, TCF4, RLIM, PPM1F, OGFRL1, SOX5, MYO19, FAM43A, TRPM3, NRN1, RAB3GAP2, KAT7, ZNF398, NUMB, RBM48, GJA3, FNDC3B, PGAP4, EML5, B3GALT2, MORF4L2, ZFP36L2, ZFC3H1, RALGPS2, TRIM44, ESYT1, PAQR5, PHF13, ZNF449, MAN1A2, GLE1, CDC42BPB, DGCR2, AREL1, ATXN3, PLEKHA8, SCN3A, GPR6, SGK3, POLH, OSBPL10, PET117, FGF14, S1PR1, MYO1C, TIAM1, POLR3G, PAFAH1B1, ADK, RAB2A, CAPNS1, SPTSSB, PPP4R3A, ADGRA2, FHL1, RCC2, TENM4, STK17B, SLC25A1, BDH1, GPR135, FAM167A, COL25A1, SLC1A1, SEC62, ZBTB7A, COL4A6, CUL4A, GNG12, GNAQ, RALGPS1, PLPBP, ACVR2B, MAF, PHIP, DAB2IP, ANKRD27, FOXF2, XKR4, SMAD7, KLF3, KLHL7, SYNGR2, TRMT1L, PIK3CA, ESRRG, ARSJ, IDS, RALB, FOXRED2, PLOD2, KPNA3, ZDHHC5, SH3RF2, MAK, BMP2K, PLCG1, MAP2K3, WHR1, GDNF, INSIG2, ADGRB3, SLC22A23, TRABD2B, KIF19, TMEM218, POU6F2, LMTK1, VLDLR, UNKL, RER1, COA4, CHMP1B, NFIC, VAT1L, NANOS1, SMAD1, ALK, AGO3, PEX5L, NHLH2, LNX2, SGMS2, SLC18A3, AP2B1, RAVER2, CREBRF, TSPAN4, FARP1, PPM1L, LDLRAP1, DEPDC1, ACTRT3, ADRA2C, CREB3L2, BNC2, FBXL4, FRMPD4, ZFHX4, STC2, CYRIB, ZSCAN25, FAM53C, CADM2, PLEKHA7, L1CAM, RWDD4, GATA6, YIPF4, CELSR2, LRIG2, FGF9, SLC39A13, SLC43A2, MYO5B, SH3GLB2, RASA1, MYADM, MED14, RPL36A-HNRNPH2, FMR1, ARHGAP29, LRRC7, KCTD7, SINHCAF, TRAM2, GRIK4, SLC26A4, COL13A1, PYGO2, ZNF609, EXT1, STARD7, RHOQ, IGF1R, RAB35, CDC73, GPRIN3, ANXA11, TCF19, ARHGAP6, SACK1F, MYO16, TNKS2, SRSF6, ATG9A, TSKU, PLAGL1, EZR, RHOBTB1, PCDH8, ZNF189, ELAPOR1, ZHX1, MTSS1, VSIR, PURA, INA, TBX1, PTPN9, TNPO1, CTSB, NEXMIF, DSCAM, STK17A, DAB1, KLHDC10, KDM6A, LRIG1, PITPNM3, NOVA1, TBL1X, MED12L, DNAL1, PIK3C2A, RPH3A, FYN, SP3, ELMO2, VAMP3, SPAST, PRKCE, SLC46A1, AHR, DOCK9, ZCCHC14, KLHL8, CEP170, RDX, SHC1, BCL2, UNC79, CHIC1, RNF208, KIF5A, FYTTD1, SV2C, EDEM1, SSC4D, FN1, MARCHF3, ERC2, ARL4D, NSG2, CACNA1B, ABCA2, ATXN1L, ATG16L1, CBFA2T3, GLB1L, NECTIN1, MT1H, COL9A1, FBXO41, MED1, ABI2, VANGL2, SLC10A7, LGI1, TSPAN14, SEMA6A, MAP2K1, SOX6, PPIL1, CASTOR2, RCAN3, CD164, GGA2, ANP32B, FAF2, RAB21, BSDC1, ARHGEF3, NCAM2, EOMES, MAP3K2, NYAP2, REPS2, AP4E1, GNA11, ZNRF1, PDK1, PCDH10, CFL1, RND3, FBXO32, RBM20, PLXNA3, DERL2, CPEB1, CACNB4, CLIC5, SPIN3, SHOX2, ARHGEF12, MAP3K3, PHF12, PCDH17, NPTX1, HAS2, TMEM127, TCF7L2, TOX, KPNB1, DYRK2, CDK5R2, IRF6, MYRIP, SPRY3, SPRING1, ERLIN1, UBE2D4, TSPAN9, NUS1, RSF1, TMEM163, TPRG1, ZNF704, PDLIM7, EFNB2, BICD2, SIK1, HOMER1, CSRNP1, FNBP1, ZNF532, SCUBE3, CELF6, NUP37, CEP97, WASF2, EBF3, TAF4B, DOCK4, GCC1, PLEKHM1, DENND2C, SLC12A5, CDC42BPG, TAF15, FAM216A, MT2A, ADGRL3, ZC2HC1C, RETREG1, STMN2, STX10, GRM7, CDH20, AK3, RNF130, PRKAA2, MMAB, SH3BGRL3, ILRUN, TMEM248, DEXI, INPP5A, FAM8A1, DHX36, CBX2, GABRB1, CCDC50, OR51E2, BOD1L1, PPP1R12A, JMJD6, NSG1, SH3PXD2B, CHMP4A, SLC16A7, CPEB4, SEPTIN11, ZBTB41, PC, LDB2, CACNA1C, MRTFB, RIMS3, SLC35G1, RAB8B, MAPRE1, RIMKLA, ADAT2, CAMK4, RAB27A, RAP1GAP2, WIPI2, SLFN12, E2F5, CHST10, DTL, LRRC4, DLAT, PTGER3, GRID1, SEZ6L2, NUP50, HDAC7, NAA50, GPHN, TNRC6A, AGMAT, PARD3B, PGAP1, MIER2, LMTK2, KLHL18, UBE2K, UCK2, SPEN, MSN, PTPRQ, MECOM, BNIP3, FLOT1, RAD23B, TMX1, GPRC5C, LHX3, CDC42BPA, MTMR12, PRR11, BRWD3, HS3ST1, PAK3, PROK2, PRRG1, MYO9A, RARG, GRIN2B, JADE2, PBX2, CCNG1, IRS4, SLC16A13, POU2F3, UNC5D, AMOTL2, PANK3, B4GALNT1, BICRAL, PAIP2, ARID2, PREPL, MISP, MYB, NPAS3, SCML4, UBE2L3, CGGBP1, SPPL2A, TMEM178B, SRPK2, MACIR, SAR1B, ADCY6, LAMC1, GPRC5B, TNIK, CDC37, EBF1, CSNK1D, CORO1C, FAM78A, NUAK1, ZBTB37, HTRA4, TMEM50B, MTOR, BACH2, TBX5, PDE8B, NIPBL, MAP4K2, MGAT5, LSM14A, ARHGDIA, TMED2, ST3GAL2, UNC13C, N4BP1, CNNM3, BTBD3, CNIH4, TP73, CCNJ, SLC25A16, RPS6KA6, ZC3H12C, AJAP1, MFAP3, CAMK2N1, TRIM56, EPB41L3, COG3, GNE, TFDP2, GAPVD1, FBXO27, FOXO1, KLHL2, SCARB1, PSME4, ZDHHC17, SLC38A4, GCNT1, TMEM86A, SLC22A5, TBX15, ZFAND5, NR4A3, CCDC144A, AS3MT, C1orf198, CACNB1, PCSK5, IGSF11, ARHGAP24, RYK, ADAM22, GID4, LUZP1, CSRNP3, CAMKK2, TAF4, GPC1, ONECUT2, KCNJ14, SLC7A2, C1orf210, SLC25A25, DLGAP2, ERG, RAB11FIP5, CEP85L, MFHAS1, DAB2, HES1, TRIO, PRC1, CDYL2, NOP9, SLC44A2, MAGEL2, SIK2, SLC6A9, PPP1R9B, NACC1, GRAMD2A, RIMS4, FADS3, QKI, CLASP2, CASP2, SMCR8, GNAI3, CCSER1, RHPN2, GRHL2, KTN1, RUNDC3B, DCUN1D3, EI24, JMJD1C, GRID2, IGDCC3, FXR1, CPSF7, NDRG1, SC5D, EFNA5, VGLL3, PCNX1, SNAP23, EIF4EBP2, TLL1, NCALD, TSC22D3, KIAA1217, PCGF5, ITPR1, KRAS, VAT1, KIF5B, GAP43, DMRT3, CALCR, EGR3, HOOK3, PPP3R1, GPR22, TTYH3, MT1E, TM4SF18, CCDC88C, CDK18, GINM1, MRAS, BORCS7, GPRASP2, RSU1, LRCH2, PDE6C, EIF3J, TNS3, DEPTOR, ZNF322, PHF21B, CELSR1, PRKACA, RNF183, NAGPA, ZNF280B, UNC13B, RAB9B, MAP3K20, DAAM1, CERS2, ARPP19, MPP1, ASB6, YES1, SESN3, YWHAE, PAK2, COBL, PHAF1, GFRA1, SAP30L, NEK7, PRKAR1A, EPB41L4B, AZIN1, CBX6, TRIM66, HCN4, NT5DC3, DCX, CLCN5, DNAAF9, EIF2S1, ATP8A1, ZNF496, TMEM169, COXFA4L2, KCTD16, SLITRK4, KMT2A, PFN1, FAT3, SLC30A9, ELAPOR2, MITF, RAC1, ZMAT4, FYCO1, PHLDB1, DR1, ATP9A, ATOH8, ELL, PAQR8, HSBP1, SLC12A6, UQCC6, FUT9, GPRC5A, GJC1, FRMD5, SPATA13, CTTN, SH3KBP1, EDNRA, SLC39A1, ZFP36L1, RNF139, USP6NL, SLC35E4, HIF1AN, AIFM3, C1GALT1, EFNA1, CTDSP2, SUSD1, PPP1R13L, DUSP22, NCKAP1, SH3BP5, USP13, CAMSAP2, PRRT3, KCNC3, ZNF585A, ISL1, CDK13, PPP3CA, TFAP2B, TPM2, HSPA13, PGRMC2, SPATS2L, SLC35A2, RNF169, SPECC1, SLC9A2, BPNT2, KCTD2, EPAS1, TAOK1, LRP6, HSPA2, PAPPA, EPHA3, SLC29A3, SPSB1, C2orf72, CBLN3, ARID4A, SCN9A, ARL4C, LRP10, RHOJ, DCAF10, LPP, FOXK2, FOXO3, USP5, STOX2, INTU, POU4F1, TRIM9, HBP1, TOX3, NEUROD4, LDLRAD4

Column: pone.0191452.s014.xlsx-miR-182-5p-Ortholog_of_target_gene
Genes (1294): TSPAN14, GRID1, ALG9, SALL4, SESN2, RMND5A, PCARE, LCA5, SH3GLB2, FBN1, ZNF496, FAM91A1, SLC30A7, FRMD5, LRP1B, FAM107A, PLEKHA8, CDH7, SOCS7, TAPT1, CEP83, VGLL3, PARM1, NKAPL, MAN1A2, ILRUN, TACC1, SLC16A9, ZNF532, KCNK10, BCL11B, NPTX2, KLHL13, RNF208, AS3MT, RNF152, PCGF5, RNF183, WDR82, BAG4, EVX2, BICD2, ANKIB1, PIAS1, PPP1R2, ZCCHC14, AAK1, CD2AP, CRISP3, PHIP, FAM171A1, NLGN2, ATOH8, ZNF704, BOD1L1, LIN28A, PRKAR1A, ZFC3H1, TMEM106A, MTDH, FAM151B, GABRB1, NAMPT, GRIK3, ANGPTL1, SHOC2, SOCS5, PRKACB, ATXN1, MCMBP, REV1, CNN3, KLHL7, KLF15, KLF7, DCP2, IRF2BPL, SNAP23, DDAH1, SLC24A2, PNPLA4, RHPN2, KCNK9, RARG, RIMKLA, INSL5, ST3GAL2, TIAM1, ABTB3, OAS2, EIF2S1, TRIO, NUAK1, N4BP1, C2orf72, CCDC117, COG3, CNNM2, FN1, GATA6, CGGBP1, SOS1, KIAA1217, AGAP9, ARCN1, PCMTD1, PABIR1, CADM1, IKZF1, TNPO1, TLN1, SMCR8, MAPRE2, CHMP1B, FKBP15, ASAP1, CCDC177, SLC1A1, SEPHS1, FAT3, EIF5, UBXN7, VSIR, SCML4, ATAD2B, LRRC7, AEBP2, SAMD12, SKAP2, MMD, PRDM1, RAC1, VAT1, PCDH10, STK38, TMEM245, TMEM115, ADAMTS18, TOX3, SOX6, AHR, PDZD2, NPTX1, TUBD1, JAZF1, ABLIM1, CDC42BPG, IVNS1ABP, ABCE1, CD47, ELL2, MTCH2, SNX22, MYB, HECW2, RAB3B, SYPL1, MMP16, PABPC1L2B, ARHGEF3, SLC26A9, ACAA2, NTNG1, ELMO1, PPP3R1, ISL1, PCDH8, BPTF, PPP1R12B, CBLN4, TMEM68, ME2, ZC3H6, STK17B, MOB3B, SPEN, BMP2K, CNIH4, ZNF292, BMPER, KIF26A, RNF130, PHF21B, TRIQK, MED1, IGDCC3, EIF3H, SCARB2, CTDP1, RTN4, RAB23, SPATA13, IFFO2, SORT1, XKR4, MAP1LC3B, NF1, FARP1, FOXF2, ANXA11, RALGPS2, SLC8A1, LHX3, SLC2A8, GPR158, GPR6, SGK3, SPAG1, ZDHHC5, NNMT, SMAD7, GCC1, TRMT1L, RNF217, OGFRL1, CASD1, PPP1R12A, FNDC3B, PHLDB1, MORF4L1, GJC1, SIRAL2, PTGR3, UBE2W, RND3, ESRRG, RAB3C, NTN4, FAM13A, SPRY3, NUDT21, TNS1, UCK2, ZBTB8A, ZFAND4, BACH2, ANKRD27, CLSTN2, PIRT, ZZEF1, MYO1C, CHST10, USP24, TENM4, SH3KBP1, CHMP2B, GTPBP1, ADCY6, TAF4, NUFIP2, HYCC2, RPS6KA6, SCRT1, SESN3, KIF5A, SPSB4, PLEKHM1, RAPGEF6, LIMS1, PPIL6, VAMP3, BNIP3, CC2D2B, CCNJ, PKN2, PDE4D, CDC27, ATG16L1, ADK, SAMTOR, USP15, SPIN1, LRCH2, VAV2, PREPL, CAPN5, NUDT3, S1PR1, MTARC1, DDI2, MINDY3, KCTD2, PLCE1, FOXQ1, LIMCH1, DENND5B, RAB22A, THBS1, UBE2K, PALLD, PLAG1, INTS6, WIPF1, WDR5, ARL4C, HAS2, EBF3, PEG10, PCNX1, SRSF6, SLC6A6, ARF4, TBR1, CYCS, DEPTOR, ZBED3, NXT2, ACADSB, INO80D, FLOT1, TMEM170B, WDR45, BCL2, CLIC5, GPRC5A, CA10, SCN1A, SATB2, PAX6, PTGER3, PRDM16, CEP76, WASL, ESYT1, DYNC1I1, LRP10, FOXRED2, PLCB4, POU2F1, SPAST, UBE2F, CNTN1, NOVA2, CBX2, NUP37, ALDH6A1, RAB19, TP53INP2, RIMBP2, SIK2, KIF3B, RHOQ, DNAL1, TRIB3, CACNA1B, ASTN1, CCSER1, NKX2-2, CDC42BPA, C9orf72, NEXMIF, PLXNA3, F13A1, DNAJB9, CITED2, PDZD8, PGAP4, UNC13C, ZBTB41, KLHL31, CTDSP2, OSBPL10, RSU1, PIK3R1, DICER1, SLC25A16, GPR85, SLC4A7, CHIC1, MED12L, ADAM22, SEMA6D, PGRMC2, MTURN, FGF9, ACER3, HSPA13, GABBR1, PPP1R1C, RACK1, TBX1, TMED2, CYRIB, NMT1, CASTOR2, ZBTB20, STK35, EPHX3, RCC2, RAB35, FOXK2, CYB561, MTSS1, RPRD1B, HOOK3, CELF1, CLEC2D, CRKL, SDC2, DONSON, SLITRK4, PYGO2, AZIN1, ZMPSTE24, INSIG2, SGMS1, DHX36, EBF1, KDM2B, SLC25A51, NIPA1, TNKS2, SLC1A2, OSBPL2, FRMD4A, COL13A1, DUSP22, THBS2, SLC7A14, KMT2A, TTYH3, SH3PXD2B, NOP9, FBXO33, ZBTB6, EEA1, PPP1R13L, USP36, RALGAPB, S1PR2, SLC35C1, CDK1, DTD2, FMR1, ONECUT3, HSBP1, SH3BP4, MAPRE1, SGMS2, TXNL1, PLCG1, SLFN12, TSPAN9, SPRY4, FIGN, ERBB4, RGS5, KCNJ6, OTC, POMGNT1, CDH20, DDHD1, EIF4EBP3, GSPT1, RBM5, ZFP3, GLB1L, KDELR1, EYA3, DNAAF9, TMEM178B, UBE2R2, CFAP418, NRF1, REPS2, IRS4, CACNA2D1, SOX2, RAB3GAP2, GRM5, ENY2, DCUN1D1, TCF7L2, CYP1B1, RAB21, CELF2, TMEM86A, JAKMIP2, TSKU, UNKL, MYO19, NUS1, PPP3R2, SYNGR2, LMTK1, ATP1B3, BICD1, AREL1, CEP250, GLRX2, MRTFB, TAF15, LMOD1, POLH, GCNT4, PHAF1, MEF2C, FBXO27, BMPR1B, GNE, PTP4A1, DGCR2, PTPRN2, TOX2, MYRIP, CCND2, TBXA2R, ABHD17B, CLOCK, ELAVL4, ADCY2, ZNF280B, PRKAR2A, MLLT1, CCDC88A, MECOM, USP13, FEM1B, CHAMP1, ZNF706, PRKACA, HNF4A, STK17A, EPHA3, ZNF398, ZIC3, SLC7A8, SPTSSB, ANKRD52, FAM168A, REEP1, PRKCE, ANK3, DST, COL4A4, DHCR24, GNAI3, MIGA1, TSNAX, LRRC4, PC, DUSP1, PAIP2, SNX17, PFN1, TNS3, EPAS1, ZNF697, ST6GALNAC3, APOB, FLNB, FBXO42, CLCN5, PRRX1, RIMS3, PHF12, DMXL1, SPIN3, DDTL, SLC22A23, SLC25A10, ANLN, UBE2Q2, FBXO41, KCNA2, PRR14L, GRB2, NRSN1, MSL2, RAB10, FBXW7, FHL1, AGO1, B3GALT1, MARCHF3, PPM1A, GALNT2, ZFAND5, PLEKHA7, KLHL18, STAM2, NCALD, ANP32B, TP73, EDNRB, MAK, MYO1D, FEM1C, KLHL2, TMEM41A, DLGAP2, POU4F1, PRRG3, RHOJ, MAP3K3, NHS, PRR11, NSD2, CHL1, SH3BGRL, TTC39A, IPO9, CBR4, GPRIN3, RNF4, ABL2, WSB1, SKIL, YWHAG, IKZF3, HMCN1, RNF222, SBDS, EPHA7, CALCR, KPNA3, H2BC9, CDC37, SHOX, INSIG1, MAP2K6, SINHCAF, BRPF3, POLR1F, RALB, CHST1, ABHD13, CCDC92, IQSEC2, AVPI1, PPIL1, YIPF4, RWDD4, TAOK1, PRRT3, ZCCHC3, AK5, C2orf69, SEPTIN7, RD3, ADGRL3, NHLRC3, STOX2, PRP4K, VPS53, PPP1R9A, TNRC6A, PPP1R3D, RGS17, APBA2, PTPRG, OGDH, BCAT2, MYO9A, SCN9A, RAB6B, ADGRL2, PPP3CA, CD164, SHROOM4, QKI, PAQR5, CAPN7, SELENOI, CNNM3, GID4, DAB2IP, SC5D, DENR, KCNMB2, SEMA5A, ATP8A2, IGSF10, ADAT2, CACNA2D2, CNOT6L, DOCK4, SLCO3A1, WASF2, ZHX2, PRUNE2, DYNC1LI2, ONECUT2, DAB1, SLC6A9, CUL5, ETF1, PHF13, NCKAP1, GK, HES1, VLDLR, COL25A1, MBNL2, FBXL4, EFNA5, ATG7, SMG5, BRWD3, FOXN2, STARD13, RHOBTB1, ARHGDIA, DKK2, ZFP30, PRPS2, FOSL2, LMCD1, TRIM66, GMPS, TMEM218, PTCHD1, GNAQ, MTERF3, LDLRAP1, GAPVD1, FBXW11, AMN1, GDF6, KCMF1, RDX, GXYLT1, SMAD1, KLHL28, FOXP2, ZNRF1, DPY19L3, GPRASP2, TOX, TNFAIP8, BCL2L13, ATXN1L, PDGFRA, SCN3A, SLC35B4, CSE1L, PTAR1, ACER2, FAM216A, RRAGD, NMT2, RCAN3, GUCY1A2, RTL6, JMJD1C, FHIP2B, SS18L1, DCPH1, DYRK2, TAF4B, ANTXR2, CIAPIN1, SETD7, FAM167A, MAGI1, SLC39A13, PDXDC1, PRAF2, CBFA2T3, LCOR, NSD1, PDE11A, IL5RA, CCNY, NRCAM, CD96, BRMS1L, QSER1, ORC5, GPATCH2, SH3BGRL3, CALN1, METTL8, TUT4, BABAM2, SLC33A1, ERC1, SP3, CHST11, MORC3, KLF13, PHYHIPL, CDK18, YWHAE, TRABD2B, MYT1L, NUP50, HIF1AN, DAZAP2, DOCK9, SLC43A2, ZNF189, UNC5D, TMEM50B, PDK4, CMTM7, RASA2, DCAF12, PDZD4, FYTTD1, GNA13, FNBP1L, TAT, RABIF, VCL, WNT2B, USP5, TGFBR2, TLCD2, TMEM198, POLR3G, SPTBN2, WDR47, SH3BP5, SAR1B, TPD52, SFXN5, VAT1L, RECK, FRS2, BRWD1, CREB3L1, CEP128, BPNT2, SCN8A, RAPGEF4, PHF20L1, RETREG1, KLHDC10, GPC1, EIF2AK2, VANGL2, SDC1, SREK1, HDAC9, DSG2, EVI5L, CREB1, WDR76, AJUBA, SWAP70, PLD1, ASXL3, DERL1, BHLHE41, KCNJ13, TRIM52, UBE2D4, ZC3H15, CERS2, MITF, DCX, CEP170B, EIF3A, ATXN3, MET, GLRA3, LMTK2, CENPP, SH3RF2, SLC35A1, DOK4, EML5, FAM8A1, TMOD1, PIK3AP1, SYNE2, TOPBP1, NAP1L1, PLPPR4, FNBP1, CREB3L2, ZBTB37, INIP, KIF19, PDE7B, BNC2, SLC39A9, SV2C, TRIM8, MAP3K20, ZNF451, PBX2, SOX5, XPR1, DR1, SLAIN2, NSG2, PAPPA, CTTN, ZBTB7A, WHR1, BHLHE22, ELL, IGSF3, ESCO1, EFNB2, TCF19, NR4A3, HOXA9, EGR3, TCP11L2, NT5DC3, MAP1B, CAMK2N1, ADGRB3, GPR135, MEOX1, EVI5, BACE2, FZD3, ACVR1, PLOD2, C2orf68, SLC23A2, LRP12, GCNT1, GRIA1, CYB5B, RPH3A, CNOT6, ADGRL1, CYLD, RGS7BP, MBLAC2, PPFIBP2, RUNDC3B, LRIG2, SOWAHB, SPCS1, DENND6A, CEP41, CRISPLD2, AGO4, CEP85L, TECTB, GPR173, SLC9A2, ZNF827, PABPC1L2A, TRPC4AP, SMIM13, CORO1C, GRID2, KLHL9, ZNF24, CHMP1A, PPP1R9B, SYNCRIP, MAF, ITGB8, APLN, CNOT2, PIP5K1B, SPATS2L, ARHGAP29, PAIP1, MLX, OXSR1, FGF14, AP3M1, PHF21A, WWC2, APPL1, TFAP2B, DRGX, KPNB1, CELSR1, TRIM37, RFTN1, DYRK1A, GRIK4, EXT1, SAP30L, FOXN3, TNFSF11, KIAA0513, MISP, ARMC1, ARID4A, SH3BGRL2, USP6NL, ELAPOR1, AGO3, SLC4A1, SF3B3, SLC30A10, KLHL8, FXR1, CCDC50, PACS2, AK3, RICTOR, ADAM10, LGI1, TEX2, GPR22, NUMB, PAN2, L1CAM, ROCK1, GDNF, TEAD1, PPP1R13B, SGO1, CLPTM1L, DCUN1D3, CTDSP1, XBP1, NABP1, SLC39A1, CACNB4, ZFP36L2, WHAMM, LHX1, UBE2L3, ASPNAT, PPP4R2, RAB2A, PCGF3, GPHN, NAGPA, EIF4EBP2, GRHL2, GMFB, LIPG, PLEKHG3, EPB41L4B, SLC44A2, SOX11, HMGCLL1, LAMC1, NFIC, B4GALNT1, LPP, TARBP1, ITPR1, TMEM150C, ATF7IP, KLHL38, FUT9, ARID2, PLCL1, FAM78A, ATXN7, ASCC1, H6PD, SCN2A, SPRTN, LUZP1, PURA, MACIR, MCFD2, ATP9A, HBEGF, IGF2BP1, AGMAT, CRTC1, AHCYL1, KCTD7, MEF2D, NSG1, SNX4, MFAP3, PCSK5, RBM48, ARFGEF3, CDK6, CNGA3, MRAS, MOB1B, ZIC2, ABCA2, HHIP, ZHX1, PFKM, ARID3A, RALGDS, GRAMD1B, CHMP7, TPST2, CREG2, UTP25, STUM, ADD3, GJA3, DOCK11, CSRNP3, UQCC6, SEPTIN9, AMOTL2, ACTR2, TSPAN4, PANK3, GAN, MAGEL2, CERS6, PSME4, SLC30A1, CDS2, POU3F3, FAM110B, FOXO1, MGAT5, TMEM127, TMEM67, SLC18A2, ARHGEF12, RAVER2, CELF6, DSCAM, PDE7A, ELAPOR2, LRRC8C, PDK3, CASP2, SCUBE3, VPS26B, TOB1, OPHN1, ELAVL2, DENND2C, ZFP36L1, NRN1, C1GALT1, C2CD2, ATP8A1, PRKAA2, MRM2, ADAM19, IRF6, DIXDC1, PAFAH1B2, RASA1, DAAM1, FOXO3, PRKD1, DEPDC1, PAFAH1B1, EIF3J, RAD23B, RAB27A, VEZT, FAM222B, RAD51, ABCD2, YAF2, ADGRA2, RNF44, NCOA4, CRACD, MYADM, CEBPA, S100PBP, CLCN6, BCL10, HDAC2, WNK2, CCDC144A, KAT7, DTNBP1, GIT2, HDAC7, PTPN4, MCTP2, DCBLD1, PBX3, UBASH3B, BCL2L12, NUDCD2, SLC35A2, OGT, RAB9B, KCNJ5, HSDL1, BORCS7, CFL1, SMARCA5, IER5L, NFASC, TRIM71, PCMT1, ZBTB40, SNX30, THAP1, KCNN3, RHD, SAMD4A, PPM1F, ERLIN1, EI24, LASP1, MEIS2, FAM53C, PDPN, STMND1, FAM133A, KPNA1, ZHX3, PARPBP, PRR3, CBX7, SPPL2A, RAPGEF5, PAN3, CCND3, ANKRD44, YES1, TBC1D12, EP300, EGLN1, KCNC3, LARP1, CPEB1, KCNH5, TP53INP1, NDRG1, C1orf198, ERG, EOMES, KIAA1549, TXNRD1, TBL1X, JADE2, NIPBL, TMEM231, CAMKK2, DOHH, CADM2, UBE3C, INPP4A, UBXN10, DMRT3, CAMSAP2, FGD4, SLC35G1, LSM14A, MAPK1IP1L, WIPI2, NID1, MED14, PI4K2A, PPP1R11, KDM6A, PAX5, SHC4, AP5M1, KTN1, CBARP, RNF144B, EIF5A2, COL5A1, PCDH18, SIK1, TMOD2, MAP4K2, BDNF, TMEM47, RAB11FIP5, STAG1, RALGPS1, PRC1, U2SURP, KDM5A, COPS5, ARRDC3, IGF1R, C8orf44-SGK3, PNISR, KCTD16, IRAK1BP1, EPHB1, NDNF, RPL36A-HNRNPH2, FYCO1, MPP1, OCRL, ADRA2C, ANKHD1-EIF4EBP3, ETNK2, SHANK2, CDC73, OTUD6B, ARHGAP6, SEZ6L2, UNC13A, IMPG2, KCNJ14, BOD1L2, SLC30A9, AMMECR1L, PPM1L, ETV3, ZC2HC1C

Column: pone.0191452.s014.xlsx-miR-183-5p_1-Ortholog_of_target_gene
Genes (497): ATF2, C5orf24, KLHL3, SAMD4A, CELF1, KCNJ14, NR3C1, SNX1, PRDM5, DMXL1, STK38L, ERBIN, ANGEL2, DCX, CSMD1, SMPD3, ADGRL2, UBA3, CPEB1, ARPP19, UBXN10, RALA, ATRN, WDCP, USP47, SOCS6, TOX4, GPAM, SCN3A, PEX6, BACH2, B3GAT2, PIGX, MAP3K2, RAB43, MACROD2, KLHL23, SYT17, RAB11FIP4, DOCK4, DDIT4, SGMS1, PKP4, SHH, ISY1-RAB43, SLC44A1, NUFIP2, EZR, VPS37C, AUTS2, MSI2, DDX3X, NCKAP1, NR4A3, SLAIN1, VANGL1, DTNA, TTC7B, DUSP10, PPP2R5C, RAP2C, TNRC6B, RCAN3, STC1, FHDC1, THSD7A, KLF7, TSC22D2, SNX13, RABGAP1L, TIAM1, AP3M1, ZFYVE26, PCGF5, LSAMP, ADGRL1, RORA, PTPN4, BZW1, MED13, SPECC1, FAM169A, SEL1L, SUCO, SMLR1, NCS1, STIM2, HSPH1, ERN1, RREB1, MRTFB, CTNNA2, XKR7, FAM217B, TMEM184C, UBE2V2, SACS, CSNK1G1, SRSF10, AGPAT5, FUNDC2, PLEKHA5, SESN1, SLITRK1, TRIM2, NKAPD1, TET1, EGR1, ACVR2A, BCL11B, GREM2, MAPK8IP1, CALN1, YTHDF3, USF3, SMIM14, SPOPL, DPP8, YAF2, SEC24D, PTDSS1, MED1, MDM4, ZHX3, BEND3, PRRC1, TMSB4Y, EML4, LSM11, ZDHHC6, GNAQ, DNAJA1, PLCB4, RAPGEF4, BTG1, TET3, SIRPA, PCYOX1, UNC13B, COL25A1, UMAD1, DAB1, BNC2, ENAH, PSEN2, TMEM170A, CEP97, AMD1, MYO5B, CELF6, NRXN3, EVI5, PAIP2, RAB30, KDM2B, MARK2, TPM3, PLAG1, TCF7L2, IDH2, KAZALD1, CDK5R1, RSF1, AZIN1, PALM2AKAP2, LIN52, CERS6, CLCN3, SREK1IP1, LNPEP, LIN54, SYT1, HECTD2, MTMR6, PIGA, KHDRBS2, ITGB1, IRAG1, ANKMY2, ECPAS, RAB15, SNX30, DGCR2, MTA1, PPP2CA, TAB3, ELAPOR2, ARHGAP26, HCN1, EPHX4, RIMBP2, CPEB2, H3-3B, NXF1, CDYL2, PHF6, GATAD2B, EIF5B, FGF9, CAMK2D, NTNG1, SLC6A6, CTDSPL, HLF, OSBPL8, GJD2, SIDT2, HLTF, LRP6, VSX2, GABPB2, HEATR1, EI24, PPM1E, RNF157, FCHO2, BAZ1B, STX7, AMMECR1L, GTF2H1, SMCO4, CEP170B, NFE2L1, REPS2, ACTR1A, TEAD1, ATP2C1, CLVS2, FAT1, RUNX1T1, ANKRD13C, UBP1, STX10, GOLPH3, PPP6C, RCN2, EIF4A2, JADE2, PDCD4, LCMT2, MXD4, LRP1B, SLC25A36, PDE7A, PDCD6, CELSR3, POPDC1, ZNF592, CLIC4, KCNK10, SPRED1, RFX3, ZNF292, YPEL5, SCYL3, ZNF770, SLC25A15, AFF4, NRP2, RNF168, NUDT4, TMEM150A, ARFGAP2, RAB21, RHPN2, PSD3, HOXA9, SLITRK3, GCLM, KIF2A, SRSF11, GPCPD1, PPP2CB, PGRMC2, NPAS3, PKNOX2, CCND2, SKIL, RYBP, NR4A2, FOXN2, NCK2, FRMD6, SIN3A, BBOF1, DAAM1, G3BP1, ICA1, KLHL28, SLC30A8, SEMA6D, SCN2A, MIB1, TUB, AKAP12, MEF2C, KANK1, FBN2, NRAS, KCTD2, RGS17, TMSB4X, L3MBTL3, PLAGL2, ZEB1, TSC1, SPATS2, HTR2A, GAN, APPBP2, MBNL1, SPRY3, KLHL24, PNPT1, ABCA1, EPHA4, RNF217, TAOK1, UBFD1, MAPK4, AAK1, KCNK2, GNG12, UQCRB, CTDSP1, BRMS1L, SIK3, MAPK1IP1L, ARHGEF18, FRMD5, NTN4, CBL, HSPA9, SLC30A6, RBMS1, SH3BGRL2, PHB2, CCDC50, FRS2, SOBP, PTCH1, CACNA1E, FAM168A, CHD2, MAP4K5, DNAJB4, RNF2, NRG1, AJAP1, YOD1, SMAD4, RPS6KA3, CELF2, PLXNA4, ZNF207, BNIP3L, TMED8, PIP4K2B, PTPDC1, ARHGEF37, DAGLA, FOXP1, HBEGF, ROBO2, IRS1, GSE1, RNF138, MTDH, RHOBTB1, HS3ST1, CAB39, CRK, SLC8A2, SLC1A2, CDC73, TPM1, CDH9, FLRT3, SERP1, CNOT6L, PAX5, DGKH, STYX, GOLGA7, PRKCI, DDI2, BRD4, TCF4, PRKACB, SRSF2, UCHL3, SNCB, CX3CL1, ABCB10, AGO2, PRKAR2A, PAM, PRKCA, ZIC3, PLEKHA3, MAP3K4, PHF3, NRP1, ITGB8, DIP2A, GARRE1, SEPTIN7, AP3M2, FN1, PLCXD3, PFN2, TXNDC5, P2RY1, SPATA17, LRRC1, CAND1, GPR3, DAP, CSNK2A1, ATP13A3, SOX6, ARID4B, SSBP2, BMI1, ARHGAP6, XPOT, FOXO1, TRHDE, PCLAF, ZFPM2, ARHGAP21, KIF13A, ERP44, XPR1, CYYR1, TMCC3, REV1, NABP1, TRIM24, ERICH5, CILK1, ACVR2B, ABRAXAS2, PTS, LRRC4C, ZBTB34, MED12L, EMC3, PANK3, GNB1, NRBF2, TOMM70, ZNF827, GLRA3, THSD7B, IPPK, CCNB1, MAP7D2, PDE3A, MUC15, ATP2B4, RPL35, CSNK1G3, INSIG1, PDE4D, GNG5, SLC35A1, EPHA7, ZMYM2, RNF146, HAPSTR1, FNDC3B, PPP2R2A, GMFB, COMMD3-BMI1, MFAP3, LHFPL2, RAB8B, ARHGAP18, ENY2, KCTD15, PRUNE2, ABI2, SEMA3E, TCF12, TLE4, QKI, NADK2, BMP2K, TMED7, PKD2, LMO3, KPNA4, EEF2, PEX19, MAL2, GALNTL6
